Paper: PMC10565876 (part 5 of 21)
Gene lists read by software from the paper's tables and supplementary files (Rummagene). Names were converted to human gene symbols, whatever the organism studied; row order is not kept.

Column: mmc5.xlsx-DCAF11-PreyGene
Caption: Supplemental Table S5
Genes (1210): AAK1, AARS1, ABCA13, ABCA2, ABCC5, ABCD3, ABCF1, ABCF2, ABCF3, ABHD15, ABI1, ABLIM1, ABR, ACACA, ACACB, ACADM, ACIN1, ACLY, ACOT1, ACTBL2, ACTN1, ACTN4, ACTR2, ADAR, ADD1, ADD3, ADNP, ADSL, AFG2A, AFG3L2, AFTPH, AGAP1, AGFG1, AHCTF1, AHNAK, AHNAK2, AHSA1, AIMP2, AIP, AKAP1, AKAP12, ALDH18A1, ALDH3A2, ALMS1, AMPD2, ANAPC4, ANKHD1, ANKRD17, ANKRD52, ANKS1A, ANLN, ANXA1, ANXA2, ANXA5, AP1G1, AP2S1, AP3B1, AP3D1, APBB1, APC, APOB, ARAP3, ARCN1, ARF3, ARF4, ARFGAP1, ARFGAP2, ARFGAP3, ARFGEF2, ARFGEF3, ARHGAP1, ARHGAP21, ARHGAP29, ARHGAP5, ARHGEF10, ARHGEF18, ARHGEF40, ARID1A, ARID1B, ARPIN, ASAP1, ASCC3, ASNS, ASPSCR1, ATG2B, ATG3, ATP5F1A, ATP5F1B, ATP6V1A, ATP6V1C1, ATP9B, ATXN2L, BAG2, BAG3, BAIAP2, BAZ1A, BCAR1, BCAS3, BCL2L2, BEX3, BICD2, BIRC6, BMS1, BOD1L1, BRAP, BRIP1, BUB1B, CACYBP, CAD, CALB2, CALD1, CALM2, CAMK2G, CAMK4, CAMSAP1, CAMSAP2, CAP1, CAPN1, CAPN13, CAPZA1, CAPZB, CARMIL2, CASP4, CAST, CBL, CC2D1A, CCAR1, CCAR2, CCDC124, CCDC186, CCDC22, CCDC25, CCDC43, CCDC50, CCDC6, CCDC85C, CCNB1, CCNT1, CCP110, CCSER2, CCT2, CCT3, CCT4, CCT5, CCT6A, CCT7, CCT8, CCZ1, CD2AP, CD44, CDC23, CDC27, CDC37, CDK1, CDK11B, CDK4, CDV3, CEP131, CEP170, CEP43, CEP44, CEP57L1, CEP85, CEP97, CFL1, CHAMP1, CHD4, CHD6, CHD7, CHMP5, CHORDC1, CIAPIN1, CIP2A, CKAP5, CLASP1, CLIC1, CLINT1, CLMN, CLTC, CLUH, CNDP2, CNN2, CNN3, CNOT1, CNOT12, COIL, COL12A1, COMMD8, COPA, COPB1, COPB2, COPG2, COPRS, COPS3, COPS4, COPS5, COPS6, COPS7A, COPZ1, COPZ2, CORO1B, CORO1C, COTL1, CPNE3, CPSF3, CPSF6, CRACD, CRK, CRKL, CROCC, CRYBG3, CSDE1, CSE1L, CSRP1, CSTF2, CSTF2T, CTNND1, CTPS1, CTTN, CUEDC2, CUL4A, CYB5B, CYFIP1, CYLD, CYTH4, DBN1, DBNL, DCAF11, DCP1A, DCP1B, DCTN1, DCTN2, DCUN1D1, DDB1, DDHD1, DDOST, DDX1, DDX19A, DDX20, DDX39A, DDX39B, DDX3X, DDX42, DDX43, DDX5, DDX6, DENND4C, DEPDC1B, DERL1, DHPS, DHRS2, DHX15, DHX16, DHX29, DHX36, DHX38, DHX9, DIAPH1, DIAPH2, DIP2A, DKC1, DLG1, DLG5, DLGAP5, DNAAF2, DNAH7, DNAJA1, DNAJB1, DNAJC13, DNAJC7, DNM1L, DNMBP, DNMT1, DOCK2, DOCK7, DPYSL2, DPYSL3, DRG1, DRG2, DSG1, DSG2, DSP, DST, DSTN, DTX3L, DUS2, DVL2, DVL3, DYNC1H1, DYNC1I2, DYNC1LI1, DYNLL1, ECD, ECPAS, EDC4, EDF1, EDRF1, EEF1A1, EEF1A2, EEF1B2, EEF1D, EEF1G, EEF2, EFHD2, EFTUD2, EHBP1, EIF2A, EIF2S1, EIF2S2, EIF3A, EIF3B, EIF3C, EIF3D, EIF3E, EIF3F, EIF3G, EIF3L, EIF3M, EIF4A1, EIF4B, EIF4ENIF1, EIF4G2, EIF4G3, EIF4H, EIF5, EIF5A, EIF5B, ELOC, ELP3, ELP4, ELP5, ELP6, EML4, EMSY, ENO1, EPB41, EPG5, EPHA2, EPRS1, EPS15, EPS15L1, EPS8, EPS8L2, ERBIN, ERC1, ERC2, ERCC6L, ERH, ESF1, ESYT1, ETF1, ETFA, EVC2, EXD2, EXOC3, EXOC4, EXOC5, EZR, FAM107B, FAM114A1, FAM114A2, FAM120A, FAM50A, FAM91A1, FARSB, FASN, FBL, FBXO30, FEN1, FERMT2, FHL1, FHOD1, FKBP3, FKBP4, FLII, FLNA, FLNB, FLNC, FMNL1, FRYL, FSCN1, FTSJ3, FUBP3, FUS, FXR1, G3BP1, G6PD, GABPA, GAK, GAPDH, GAPVD1, GART, GATAD2B, GCN1, GDI2, GEMIN4, GEMIN5, GGA3, GIGYF1, GIGYF2, GIT1, GLMN, GMPS, GNL2, GOLGA2, GOLGA3, GORASP2, GPATCH11, GPHN, GPN1, GRIP1, GRK2, GSDME, GSE1, GSPT2, GSTA3, GSTCD, GSTO1, GTF2E1, GTF2F2, GTF3C5, GYG1, H1-0, H1-10, H2BC13, H3-4, H4C1, HACD3, HARS2, HAS1, HAUS6, HBS1L, HCFC1, HDAC2, HDAC6, HDLBP, HEATR5A, HEATR6, HELZ, HERC1, HGS, HK1, HLCS, HMMR, HNRNPA0, HNRNPA1, HNRNPA2B1, HNRNPA3, HNRNPD, HNRNPDL, HNRNPF, HNRNPK, HNRNPL, HNRNPM, HNRNPR, HNRNPU, HS1BP3, HSP90AA1, HSP90AB1, HSP90B1, HSPA1A, HSPA4, HSPA5, HSPA6, HSPA8, HSPA9, HSPB1, HSPD1, HSPH1, HUWE1, IARS1, IBTK, IFIT3, IFIT5, IFT172, IFT74, IGBP1, IGF2BP2, IK, ILF3, INF2, INPP5F, INPPL1, INTS1, INTS12, IP6K1, IP6K2, IPO7, IPO8, IPO9, IRAK1, IST1, ITPRID2, JMJD1C, JPT1, JUP, KANK2, KARS1, KEAP1, KHSRP, KIAA1217, KIAA1671, KIF11, KIF13B, KIF14, KIF1B, KIF21A, KIF2C, KIF3B, KIF5B, KLC1, KLC2, KNL1, KNTC1, KPNB1, KRT18, KTN1, LARP1, LARP4, LARS1, LAS1L, LASP1, LBR, LCAT, LCP1, LDHA, LDHB, LEMD3, LGALS1, LIMA1, LIMCH1, LIMD1, LLGL1, LMNA, LMO7, LPIN1, LPIN2, LPIN3, LPP, LRBA, LRPPRC, LRRC59, LRRFIP1, LRTM3, LSG1, LSM14B, LTN1, LUC7L3, LUZP1, LZIC, LZTFL1, MACF1, MACROH2A1, MAGEA4, MAGEB2, MAGED2, MAP1A, MAP1B, MAP3K20, MAP4, MAP4K4, MAP4K5, MAP7D3, MAPRE2, MAPT, MATR3, MAVS, MAZ, MB21D2, MCCC1, MCCC2, MCM4, MCM6, MCM7, MDN1, MED1, MED14, MICAL3, MICALL1, MIDEAS, MISP, MKI67, MLLT11, MPRIP, MRE11, MRPL1, MRTFB, MSH6, MSN, MSTO1, MTHFD1, MTR, MUC16, MVP, MYEF2, MYH9, MYL12A, MYLK, MYO18A, MYO1B, MYO1C, MYO6, MYO9B, N4BP1, N4BP2, NAA30, NAA35, NAA50, NACA, NAMPT, NANP, NAP1L1, NAP1L4, NAPG, NARS1, NASP, NAT10, NBAS, NCAPD2, NCAPG, NCAPH, NCK1, NCK2, NCKAP5L, NDRG1, NECAP1, NECAP2, NEDD4L, NEDD8, NEK9, NELFCD, NELFE, NES, NF1, NF2, NFAT5, NFKB1, NFKB2, NFKBIE, NHLRC2, NIBAN2, NMT1, NOB1, NOD2, NOL10, NOL11, NONO, NOP2, NOP58, NOS1, NOTCH2, NPAT, NPLOC4, NPM1, NR3C1, NRBF2, NRBP1, NSF, NSFL1C, NT5C2, NUCLEOLIN, NUDC, NUDCD1, NUDCD3, NUDT2, NUDT21, NUDT5, NUFIP2, NUMB, NUMBL, NUP107, NUP133, NUP160, NUP214, NUP37, NUP62, NUP88, NUP98, OFD1, OGA, OLA1, OPTN, ORC2, ORC3, OSBPL11, OSCP1, OTUD4, OXSR1, PA2G4, PABPC1, PAGE2, PAICS, PAK2, PALD1, PALLD, PALM2AKAP2, PALS1, PAPOLB, PARD3, PARP1, PARP10, PARP14, PARP4, PATJ, PATL1, PBK, PC, PCBP1, PCBP2, PCCA, PCCB, PCM1, PCMT1, PCNP, PDAP1, PDCD5, PDCD6IP, PDCL, PDCL3, PDIA6, PDLIM4, PDLIM5, PDLIM7, PDXDC1, PEA15, PEAK1, PES1, PEX14, PFAS, PFDN2, PFDN5, PFDN6, PFKFB2, PFKL, PFKM, PFN2, PGAM1, PGK1, PGRMC2, PHACTR4, PHAX, PHB2, PHGDH, PHKA1, PHLDB1, PHLDB2, PICALM, PIH1D1, PIK3AP1, PIK3C2A, PIK3CA, PIKFYVE, PIP4K2C, PKM, PKN2, PLEC, PLEKHA5, PLEKHG3, PLEKHO2, PLIN3, PLRG1, PLS1, PLS3, PMS1, PNN, POLD1, POLR1A, POLR2B, POLR3A, PPFIBP1, PPIA, PPIB, PPID, PPL, PPM1B, PPME1, PPP1CA, PPP1CB, PPP1R12A, PPP1R13L, PPP1R18, PPP1R9B, PPP2R2A, PPP2R3A, PPP3CA, PPP4R1, PPP6R2, PPP6R3, PRDX1, PRDX6, PREX1, PRIM2, PRKAB1, PRKAR2A, PRKDC, PRMT7, PRPF3, PRPF40A, PRPF8, PRRC2A, PRRC2C, PRUNE1, PSD, PSMC2, PSMC3, PSMC6, PSMD1, PSMD11, PSMD12, PSMD2, PSMD3, PSMD4, PSMD8, PTBP1, PTK2, PTPN1, PTPN11, PTPN12, PTPN13, PTPN23, PUF60, PXN, PYGL, QRICH2, R3HCC1L, RAB11FIP1, RAB11FIP5, RAB6B, RACGAP1, RACK1, RAI14, RAN, RANBP1, RANBP2, RANBP3, RANGAP1, RAPGEF6, RAPH1, RARS1, RB1, RBBP7, RBM10, RBM25, RBM26, RBM27, RBM39, RBMX, RC3H1, RDX, RECQL, RELA, REPS1, RFC1, RFX1, RIC8A, RICTOR, RIN1, RIPK1, RIPK2, RNF213, ROCK2, RPAP1, RPAP3, RPGRIP1L, RPL10, RPL11, RPL13, RPL13A, RPL14, RPL15, RPL17, RPL18, RPL18A, RPL22, RPL23, RPL23A, RPL24, RPL26, RPL27, RPL27A, RPL28, RPL3, RPL30, RPL34, RPL4, RPL5, RPL6, RPL7, RPL7A, RPL8, RPL9, RPLP0, RPLP2, RPN2, RPRD2, RPS11, RPS12, RPS14, RPS15A, RPS16, RPS2, RPS20, RPS23, RPS24, RPS25, RPS27L, RPS3, RPS3A, RPS4X, RPS6, RPS6KA1, RPS7, RPS8, RPS9, RRBP1, RRM2, RRM2B, RSL1D1, RTCB, RTN4, RUNX2, RUVBL1, RUVBL2, S100A11, SACK1G, SAFB, SAMD9, SAMD9L, SAP130, SAP30BP, SART1, SART3, SCAF4, SCRIB, SCYL2, SEC16A, SEC24B, SEC31A, SERBP1, SF1, SF3A1, SF3B1, SF3B2, SF3B3, SFPQ, SH3BP5L, SH3GL1, SH3GLB2, SH3KBP1, SH3PXD2B, SHC1, SHROOM1, SHROOM2, SHTN1, SIN3B, SIPA1, SIPA1L1, SKA3, SKIC2, SLAIN2, SLC1A5, SLC25A3, SLC25A44, SLC25A5, SLK, SMAP2, SMARCAD1, SMARCE1, SMC4, SMCR8, SMG7, SMPD4, SMTN, SMTNL2, SNAP23, SNAP29, SND1, SNRNP200, SNRPA1, SNRPD1, SNRPD2, SNRPD3, SNRPG, SNRPN, SNW1, SNX1, SNX2, SNX4, SNX5, SNX6, SNX8, SNX9, SON, SOWAHC, SPAG1, SPAG5, SPART, SPTAN1, SPTBN1, SQSTM1, SRGAP1, SRGAP2, SRP54, SRP68, SRP72, SRSF11, SSH3, ST13, STAM, STAM2, STAMBP, STAT1, STAT2, STAT3, STAU1, STAU2, STIP1, STK38, STMN1, STRAP, STRIP1, STRN, STRN3, STRN4, STXBP4, SUB1, SUGP2, SUGT1, SURF4, SVIL, SWAP70, SYNCRIP, SYNE1, SYNE2, SYNJ1, SYNJ2, SYNPO, SYNRG, TAB2, TACC1, TACC3, TAF7, TAGLN, TAGLN2, TANC1, TANC2, TANGO6, TAOK3, TARDBP, TARS1, TASOR, TBC1D15, TBC1D2B, TBC1D5, TBC1D8, TBCE, TBCEL, TCERG1, TCF7L2, TCHP, TCOF1, TCP1, TEAD4, TEX2, TFCP2, TFE3, TFIP11, THADA, THOC2, THRAP3, TIPRL, TJP1, TK1, TKT, TLE3, TLN1, TMEM33, TMEM43, TMOD3, TMPO, TNIP1, TNPO1, TNRC6B, TNS3, TOGARAM2, TOM1, TOMM34, TOP2A, TOX4, TP53BP2, TPD52, TPD52L2, TPM3, TPR, TRADD, TRIM25, TRIM28, TRIM56, TRIO, TRIP4, TRIP6, TRRAP, TSC1, TSC2, TSN, TTC1, TTC12, TTC4, TTC9C, TTF2, TTI1, TUBA1B, TUBA1C, TUBA3E, TUBB, TUBB3, TUBB6, TUBGCP3, TWF1, TWF2, TXN, TXNDC9, TXNL1, TXNRD1, TYMS, U2SURP, UBA1, UBA6, UBAP1, UBAP2, UBAP2L, UBC, UBE2M, UBE2O, UBFD1, UBR1, UFD1, UNC45A, UPF2, URI1, USO1, USP10, USP14, USP15, USP16, USP24, USP32, USP47, USP5, USP9X, UTRN, VAPB, VARS1, VBP1, VCL, VCP, VCPIP1, VDAC1, VDAC2, VDAC3, VIM, VMA12, VPS13C, VPS33A, VRK2, WAPL, WARS1, WASF2, WASHC2C, WBP11, WDR1, WDR36, WDR43, WDR44, WIPI1, WIPI2, WNK1, WWOX, XAB2, XIAP, XPO1, XRCC5, XRCC6, XRN1, XRN2, YAP1, YARS1, YEATS2, YKT6, YLPM1, YTHDC2, YTHDF1, YTHDF2, YWHAB, ZBTB33, ZC2HC1A, ZC3H14, ZC3H15, ZC3HAV1, ZFR, ZGRF1, ZKSCAN7, ZMYM4, ZNF185, ZNF281, ZNF516, ZNF598, ZNF638, ZW10, ZYX

Column: mmc5.xlsx-DCAF12-Prey; mmc5.xlsx-DCAF12-PreyGene
Caption: Supplemental Table S5
Genes (1165): AAK1, AASDH, AATF, ABCF1, ABHD14B, ABI1, ACACA, ACACB, ACIN1, ACOT1, ACP2, ACTA1, ADAMTSL3, ADAR, AFDN, AFF4, AGFG1, AHCTF1, AHDC1, AHNAK, AHNAK2, AHSA1, AIP, AKAP9, ALDH18A1, ALDH1B1, ALMS1, ALYREF, ANAPC4, ANKHD1, ANKRD17, ANLN, ANP32E, ANXA1, ANXA2, APBB1, API5, ARCN1, ARF3, ARFGAP1, ARFGEF2, ARG1, ARHGDIA, ARID1A, ARID4A, ARL6IP4, ARPIN, ASCC3, ASNS, ASXL2, ATE1, ATF7IP, ATG2B, ATN1, ATP5F1A, ATP5F1B, ATXN2L, AURKB, BAG2, BAG3, BAZ1A, BAZ1B, BAZ2A, BAZ2B, BBX, BCAR3, BCAS3, BCCIP, BCL2L2, BCL9, BCL9L, BCLAF1, BEND3, BIRC6, BMS1, BOD1L1, BOLA2, BOP1, BPTF, BRCA1, BRCA2, BRD4, BRIP1, BSN, BTAF1, BYSL, CACNA1D, CACTIN, CACYBP, CAD, CALB2, CALD1, CALM3, CAMSAP1, CAMSAP2, CAP1, CAPZA1, CAPZB, CARMIL1, CASP14, CASP8AP2, CAST, CBX3, CCAR2, CCDC174, CCDC22, CCDC25, CCDC28A, CCDC43, CCNK, CCNT1, CCT2, CCT4, CCT5, CCT6A, CCT8, CD163, CD2AP, CDA, CDC23, CDC37, CDC5L, CDC73, CDCA2, CDK11B, CDK12, CDK18, CDK2, CDK7, CDKL3, CDV3, CEBPZ, CELF1, CENPT, CFDP1, CFL1, CHAMP1, CHD1L, CHD3, CHD4, CHD6, CHD7, CHD8, CHERP, CHMP5, CHORDC1, CHTF18, CIAPIN1, CIC, CIP2A, CIT, CIZ1, CKAP5, CLASRP, CLIC1, CLINT1, CLSPN, CMTR1, CNN2, CNN3, CNOT12, COIL, COMMD8, COPB1, COPG2, COPRS, COPS5, COPZ1, CORO1B, CPNE3, CPSF3, CPSF6, CPSF7, CREBBP, CRK, CRKL, CRNKL1, CRNN, CROCC, CRTC2, CSDE1, CSE1L, CSNK1E, CSRP1, CSRP2, CSTB, CSTF2, CTCF, CTDP1, CTNNBL1, CTPS1, CTSB, CTTN, CUEDC2, CUX1, CWC15, CWC22, CWC27, CWF19L1, CWF19L2, CYFIP2, DCAF1, DCAF12, DCD, DDB1, DDHD1, DDX1, DDX10, DDX17, DDX18, DDX21, DDX27, DDX39A, DDX39B, DDX3X, DDX4, DDX41, DDX42, DDX49, DDX5, DFFA, DHRS2, DHX15, DHX16, DHX29, DHX36, DHX38, DHX8, DHX9, DIDO1, DIS3, DLGAP5, DNAAF4, DNAJB1, DNAJC13, DNAJC17, DNAJC7, DNAJC8, DNMBP, DNMT1, DNTTIP2, DPYSL2, DPYSL3, DSC1, DSG1, DSP, DUS2, DUT, DVL2, DVL3, DYNC1H1, E2F6, EDF1, EEF1A1, EEF1A2, EEF1D, EEF1G, EEF2, EFHD2, EFTUD2, EIF2A, EIF2S1, EIF3C, EIF3D, EIF4A1, EIF4B, EIF4G2, EIF4H, EIF5, EIF5A, ELAC2, ELF2, ELOA, ELP2, ELP4, EMD, EMSY, ENO1, EP400, EPB41, EPRS1, EPS8L2, ERBIN, ERC1, ERCC5, ERCC6L, ERH, ESF1, ESYT1, EVPL, EXOSC10, EYA3, EZR, FABP5, FAM107B, FAM120A, FAM50A, FAM91A1, FARSB, FASN, FAU, FBL, FBXO30, FEN1, FGF1, FIP1L1, FKBP4, FLNA, FLNC, FLYWCH2, FN3KRP, FNBP4, FOSL1, FOXK1, FOXK2, FOXM1, FRG1, FRYL, FTO, FTSJ3, FUBP1, FUBP3, FUS, G3BP1, G6PD, GABPA, GAK, GAPDH, GAPVD1, GART, GATAD2A, GATAD2B, GBF1, GCN1, GCOM1, GEMIN5, GIGYF2, GLMN, GLOD4, GMPS, GNB2, GNL2, GON4L, GPALPP1, GPATCH1, GPATCH11, GPATCH4, GPATCH8, GPKOW, GRAMD4, GSDMA, GSDMD, GSDME, GSE1, GTF2A1, GTF2E1, GTF2E2, GTF2F1, GTF2F2, GTF2I, GTF3C1, GTF3C3, GTF3C4, GTF3C5, H1-0, H1-10, H1-2, H1-4, H2AC18, H2BC15, H3C1, H4C1, HAT1, HCFC1, HDAC2, HDGF, HDGFL2, HEATR1, HEXIM1, HINT1, HIVEP1, HK1, HLCS, HLTF, HMGA1, HMGB1, HMGXB4, HMMR, HNRNPA0, HNRNPA1, HNRNPA2B1, HNRNPA3, HNRNPC, HNRNPD, HNRNPDL, HNRNPF, HNRNPH3, HNRNPK, HNRNPL, HNRNPM, HNRNPR, HNRNPU, HNRNPUL1, HP1BP3, HSF1, HSP90AA1, HSP90AB1, HSPA1A, HSPA4, HSPA5, HSPA6, HSPA8, HSPB1, HSPD1, HSPH1, HTATSF1, HUWE1, HYOU1, IFI16, IFIT5, IFT74, IGBP1, IGF2BP2, IK, ILF3, ILKAP, INTS12, INTS13, INTS4, INTS9, IP6K1, IPO5, IPO7, IPO8, IRF2BPL, ISY1, IWS1, JMJD1C, JPT1, JUN, JUNB, JUND, JUP, KALRN, KDM2A, KDM3A, KDM3B, KEAP1, KHDRBS1, KHSRP, KIAA1143, KIAA1217, KIF20B, KIF23, KIF2C, KIF4A, KMT2A, KMT2B, KNL1, KNOP1, KPNA1, KPNA3, KPNA4, KPNB1, KPRP, KRI1, KRT18, KRT6B, KTN1, L3MBTL3, LARP1, LARP7, LAS1L, LASP1, LBR, LDHA, LDHB, LEMD3, LENG8, LEO1, LGALS1, LGALS7, LIG1, LIG3, LIMA1, LIMCH1, LIN54, LLGL1, LMNA, LMNB1, LPP, LRRFIP2, LSG1, LUC7L2, LUC7L3, LYPLA2, LZIC, MACROH2A1, MAGEA4, MAGEB2, MAGED2, MAGOHB, MAP3K4, MAP4, MAPRE1, MASTL, MATR3, MBNL1, MBOAT7, MCCC1, MCCC2, MCM3, MCM3AP, MCM4, MCM5, MCM6, MCM7, MDC1, MED1, MED23, MEF2D, MEPCE, METTL14, METTL3, MFAP1, MGA, MICAL3, MIDEAS, MIS18A, MKI67, MLH1, MLLT1, MNAT1, MORC2, MOV10L1, MPHOSPH10, MRE11, MRTFB, MSANTD2, MSH2, MSH6, MSRB3, MTA1, MTA2, MTHFD1, MTR, MTUS1, MUC16, MYBBP1A, MYH14, MYH6, MYH9, MYLK, MYO1C, N4BP1, N4BP2, NAA35, NACA, NACC1, NAMPT, NANP, NAP1L1, NAP1L4, NASP, NAT10, NBN, NCAPD2, NCAPG, NCAPH, NCKAP1L, NCKAP5L, NCOA2, NCOA6, NCOR1, NCOR2, NEDD8, NEK9, NELFA, NELFCD, NELFE, NES, NFAT5, NFIB, NFRKB, NIFK, NKRF, NMT1, NOB1, NOC3L, NOL10, NOL11, NOL6, NOL8, NOL9, NOLC1, NONO, NOP14, NOP2, NOP56, NOP58, NOSIP, NPAT, NPLOC4, NPM1, NPM3, NR2C1, NR2C2, NR3C1, NSFL1C, NSRP1, NSUN2, NT5C2, NT5DC1, NUCKS1, NUCLEOLIN, NUDC, NUDCD1, NUDCD2, NUDCD3, NUDT21, NUDT5, NUMA1, NUMB, NUP107, NUP133, NUP153, NUP155, NUP160, NUP214, NUP50, NUP62, NUP98, OGFR, OGT, ORC2, OSBPL9, OTUB1, OXSR1, PABPN1, PAF1, PAICS, PAK2, PALLD, PALM2AKAP2, PAPOLA, PAPOLG, PARG, PARP1, PARP4, PAXBP1, PBK, PC, PCBP1, PCBP2, PCCA, PCCB, PCF11, PCM1, PCMT1, PCNA, PCNP, PDAP1, PDCD4, PDCD5, PDE6C, PDIA6, PDLIM4, PDLIM5, PDS5A, PDS5B, PEA15, PELP1, PES1, PEX5, PFDN2, PFDN4, PFDN5, PFDN6, PFKL, PGAM1, PGRMC2, PHAX, PHB2, PHF12, PHF3, PHLDB2, PIH1D1, PIK3C2B, PIKFYVE, PINX1, PIP, PIP4K2C, PKM, PKN2, PKP1, PLEC, PLIN3, PLRG1, PML, PMS1, PMS2, PNISR, PNN, POGK, POGZ, POLA1, POLD1, POLD3, POLDIP3, POLH, POLR1E, POLR2A, POLR2B, POM121C, PPHLN1, PPIA, PPIB, PPID, PPIL4, PPM1G, PPME1, PPP1CA, PPP1R10, PPP1R9B, PPP4R3A, PPP4R3B, PPP6R3, PPWD1, PQBP1, PRCC, PRDX1, PRDX2, PRDX3, PRDX6, PREX1, PRKAB1, PRKDC, PRMT7, PRPF18, PRPF3, PRPF31, PRPF38B, PRPF40A, PRPF8, PRRC2A, PRRC2C, PSMD1, PSMD2, PSMD3, PSMD4, PSMD8, PSME3, PSME3IP1, PSPC1, PTBP1, PTPN1, PTPN11, PTPN2, PTPN23, PUF60, PUS7, PXN, QKI, QRICH1, QSER1, RACK1, RAD18, RAD21, RAI14, RALY, RAN, RANBP2, RANBP3, RANGAP1, RARS1, RASSF8, RAVER1, RB1, RBBP4, RBBP6, RBBP7, RBM10, RBM11, RBM12, RBM14, RBM17, RBM19, RBM22, RBM25, RBM26, RBM27, RBM33, RBM39, RBM5, RBM6, RBMX, RCC2, RECQL, RECQL4, RECQL5, REXO4, RFC1, RFC4, RFX1, RIC8A, RIF1, RIN1, RIPK2, RLF, RNF113A, RNF20, RNF213, RNMT, RPA1, RPAP3, RPL10, RPL11, RPL13, RPL14, RPL15, RPL17, RPL18, RPL18A, RPL19, RPL23, RPL23A, RPL24, RPL27, RPL27A, RPL29, RPL31, RPL4, RPL6, RPL7A, RPL8, RPL9, RPN1, RPRD2, RPS11, RPS14, RPS23, RPS24, RPS26, RPS3, RPS3A, RPS4X, RPS6, RPS6KA1, RPS8, RPS9, RPUSD2, RREB1, RRP12, RRP1B, RSBN1, RSBN1L, RSF1, RSL1D1, RSRC2, RTF1, RTF2, RTN4, RUVBL1, S100A11, S100A9, SAFB, SAFB2, SAMD9, SAP130, SAP30BP, SARNP, SART1, SART3, SBNO1, SCAF1, SCAF11, SCAF4, SCFD1, SCML2, SDAD1, SDE2, SENP6, SERBP1, SERPINB12, SET, SETD2, SETX, SF1, SF3A1, SF3A3, SF3B1, SF3B2, SFPQ, SFR1, SFSWAP, SH3PXD2B, SHC1, SHCBP1, SIN3A, SIN3B, SIPA1, SIPA1L1, SIRT1, SIX4, SLAIN2, SLC25A3, SLC25A5, SLC25A6, SLC4A1AP, SLC4A7, SLK, SLTM, SLU7, SLX9, SMAP1, SMARCA4, SMARCA5, SMARCAD1, SMARCC1, SMARCE1, SMCHD1, SMTN, SNRNP200, SNRPA1, SNRPB, SNRPD1, SNRPD2, SNRPD3, SNRPG, SNW1, SNX1, SNX2, SNX6, SON, SOX9, SP100, SPAG5, SPAG7, SPEN, SPTBN1, SRCAP, SRFBP1, SRGAP2, SRP14, SRP54, SRP68, SRSF11, SRSF3, SRSF6, SRSF7, SSB, STAG1, STAG2, STAT1, STAT3, STAU1, STIP1, STK38, STMN1, STRAP, SUB1, SUGP1, SUGP2, SUGT1, SUPT5H, SURF6, SVIL, SWAP70, SYMPK, SYNCRIP, SYNRG, TAF1, TAF3, TAF6, TAF7, TAF9, TAGLN2, TANC1, TANGO6, TARDBP, TASOR, TASOR2, TBC1D2, TBC1D8, TBCB, TCERG1, TCF20, TCOF1, TCP1, TDP2, TDRD3, TEAD3, TEX10, TFE3, TFIP11, TGM3, THOC2, THRAP3, TIPRL, TJP1, TK1, TKT, TLE3, TLK2, TLN1, TMPO, TMSB10, TMSB4X, TOMM34, TOR1AIP1, TOX4, TP53BP1, TPD52L2, TPM3, TPR, TPX2, TRIM25, TRIM28, TRIM33, TRIM56, TRIML2, TRIO, TRIP12, TRIP6, TRMT5, TRMT6, TSC22D4, TSN, TSPYL2, TSR1, TTC28, TTC4, TTC9C, TTF2, TTN, TUBA1B, TUBA1C, TUBA3E, TUBB, TUBB4A, TUBB4B, TUBB6, TUFM, TWF1, TWF2, TXN, TXNDC12, TXNDC9, TXNL1, TXNRD1, U2AF1, U2AF2, U2SURP, UBA1, UBA3, UBAP2, UBAP2L, UBC, UBE2L6, UBE2M, UBE2O, UBR5, UBXN7, UFD1, UGDH, UIMC1, UNC45A, UQCRC2, USP14, USP15, USP24, USP28, USP34, USP36, USP5, USP7, UTP14A, UTP20, UTP3, UTRN, UVSSA, VBP1, VCP, VCPIP1, VDAC2, VDAC3, VIM, VIRMA, VPS72, VRK2, WAPL, WARS1, WBP11, WBP4, WDHD1, WDR33, WDR36, WDR43, WDR55, WDR70, WIPI1, WIPI2, WIZ, WRNIP1, WWOX, XAB2, XIAP, XPC, XPO1, XPO5, XRCC1, XRCC5, XRCC6, XRN1, XRN2, XYLT1, YAP1, YBX1, YEATS2, YJU2, YKT6, YLPM1, YWHAB, YY1, ZBTB10, ZBTB21, ZBTB33, ZBTB35, ZBTB9, ZC3H11A, ZC3H15, ZC3H18, ZC3H4, ZC3HAV1L, ZCCHC8, ZEB1, ZFC3H1, ZFHX3, ZFR, ZFYVE16, ZGRF1, ZHX3, ZMYM1, ZMYM2, ZMYM3, ZMYM4, ZNF114, ZNF148, ZNF185, ZNF207, ZNF280C, ZNF281, ZNF318, ZNF384, ZNF451, ZNF516, ZNF532, ZNF574, ZNF608, ZNF609, ZNF638, ZNF830, ZRANB2, ZSCAN21, ZYX

Column: mmc5.xlsx-DCAF13-Prey; mmc5.xlsx-DCAF13-PreyGene
Caption: Supplemental Table S5
Genes (344): A2ML1, ABI1, ABLIM1, ACACA, ACACB, ACOT1, ACTN1, AHCTF1, AHNAK, AHNAK2, ALYREF, ANAPC1, ANXA1, ANXA2, ARF3, ARG1, ARHGEF17, ARID1A, ARPC4, ATP5F1A, ATP6V1A, AZGP1, BLMH, BMS1, BOLA2, BTN3A1, CACNA1D, CACYBP, CALD1, CALML5, CAPZB, CASP14, CAT, CCT2, CCT5, CCT6A, CCT8, CD2AP, CDCA2, CELSR2, CENPT, CFL1, CHAMP1, CHD7, CHORDC1, CIP2A, CKAP5, COIL, COPG2, CORO1B, CPNE3, CRK, CRKL, CROCC, CRYBG2, CSDE1, CSTB, CSTF2T, CTNND1, CTSB, CTSD, CTTN, DCAF13, DCD, DDX10, DDX3X, DDX5, DEK, DHRS2, DHX9, DPYSL2, DSC1, DSC3, DSG1, DSP, DUT, ECPAS, EEF1A1, EEF1D, EEF1G, EEF2, EFHD2, EIF2S2, EIF3J, EIF4A1, EIF4B, EIF5, ENO1, EPPK1, EPS8L2, EVC2, EXOC3, EXOSC10, EZR, F8, FABP5, FASN, FEN1, FKBP4, FLNA, FLNC, FTSJ3, FUS, G6PD, GALNT5, GAPDH, GDI2, GIGYF2, GLMN, GSDMA, GSTP1, H1-0, H2AC11, H2BC18, H3-4, H4C1, HAL, HCFC1, HLCS, HNRNPA0, HNRNPA1, HNRNPA2B1, HNRNPA3, HNRNPD, HNRNPF, HNRNPH3, HNRNPK, HNRNPL, HNRNPM, HNRNPU, HSP90AA1, HSP90AB1, HSP90B1, HSPA1A, HSPA5, HSPA6, HSPA8, HSPB1, HSPH1, IARS1, IDE, IFT172, INPP5A, IPO5, IPO7, ITSN1, IWS1, JMJD1C, JUP, KPLCE, KPRP, KRT18, LCP1, LDHA, LDHB, LGALS1, LGALS7, LMNA, MAGEA4, MAP4, MAZ, MCCC1, MIF, MKI67, MRE11, MRTFB, MTHFD1, MTMR14, MYH14, MYH9, NAA35, NACA, NACC1, NAP1L1, NAP1L4, NASP, NAT10, NCCRP1, NEK9, NES, NLRP4, NLRP7, NNMT, NONO, NOP2, NOSIP, NOTCH2, NPM1, NUCLEOLIN, NUDC, NUDCD3, NUMA1, PAGE2, PAK1, PC, PCBP1, PCBP2, PCCA, PCCB, PCNP, PDAP1, PDCD6IP, PDIA6, PDLIM4, PES1, PFDN2, PFDN6, PFN2, PIH1D1, PIK3CB, PKM, PKP1, PLEC, PLIN3, PLS3, PNN, POF1B, PPIA, PPL, PPP1R12B, PPP2R2A, PRDX1, PRDX2, PRDX3, PRDX6, PREX1, PRSS35, PTBP1, PXN, RACK1, RAN, RAPGEF2, RAPGEF6, RBM11, RCC2, RPAP3, RPL10, RPL11, RPL12, RPL13, RPL14, RPL17, RPL18, RPL18A, RPL24, RPL27A, RPL4, RPL6, RPL8, RPLP2, RPS12, RPS16, RPS2, RPS20, RPS21, RPS23, RPS3, RREB1, RUVBL1, S100A14, S100A16, S100A7, S100A8, S100A9, SAP30BP, SART1, SART3, SCAF4, SEC14L1, SERPINB12, SERPINB3, SERPINB5, SET, SF3B1, SF3B2, SFN, SFPQ, SIRT1, SKIC2, SLC25A5, SNAP25, SNRPA1, SNX1, SON, SRFBP1, SRSF11, SSH3, STAB1, STAT1, STIP1, STK38L, STMN1, STRAP, SUGT1, TAGLN2, TCERG1, TCF20, TCHP, TCOF1, TCP1, TDP2, TGM1, TGM3, THOC2, THRAP3, TIPRL, TLN1, TOX4, TPM3, TPR, TRPM7, TUBA1C, TUBA3E, TUBB, TUBB3, TXN, TXNDC12, TXNL1, U2SURP, UBC, UBE2O, UNC45A, UPF2, URI1, USP14, USP24, USP9Y, UTP14A, VBP1, VCP, VCPIP1, VDAC2, VIM, WIPI2, XRN1, YWHAB, YWHAQ, YWHAZ, ZBTB21, ZBTB33, ZFYVE16, ZGRF1, ZNF185, ZNF638

Column: mmc5.xlsx-DCAF15-Prey; mmc5.xlsx-DCAF15-PreyGene
Caption: Supplemental Table S5
Genes (383): AAK1, ABHD14B, ABLIM1, ACACA, ACACB, ACOT1, ADA, ADAR, AHNAK, AHNAK2, AHSA1, AKAP17A, ALDH18A1, ALMS1, ALYREF, ANKDD1A, ANXA1, ANXA2, APC, ARFGAP1, ARG1, ARHGEF10, ARHGEF2, ARNT, ARPC4, ARPIN, ATP5F1A, ATP6V1A, ATP6V1B2, ATXN2L, BAG3, BOLA2, BPTF, BUB1B, CACNA1D, CACYBP, CAD, CALD1, CAMK2G, CAMSAP1, CAPZB, CC2D2A, CCT5, CCT6A, CCT7, CCT8, CD2AP, CDA, CDC37, CEMIP2, CFL1, CIP2A, CKAP5, CNN2, CNN3, COPB1, COPG2, COPS3, CORO1B, CPNE8, CRK, CRKL, CRYBG2, CSDE1, CSRP2, CSTB, CTPS1, CTSB, CTTN, CUL4A, CYFIP1, DARS1, DBN1, DCAF15, DCP1A, DDX39A, DDX39B, DDX3X, DDX5, DHX15, DHX38, DHX9, DLG5, DNAH14, DNAJC2, DNMBP, DPYSL2, DPYSL4, DSC1, DSG1, DSP, DVL2, DVL3, DYNC1H1, ECD, EEF1A1, EEF1A2, EEF1D, EEF2, EFHD2, EIF3G, EIF4A1, EIF4B, EIF4G2, EIF5, EIF5A, ELP4, ENO1, EPHB2, EPRS1, ERBIN, ERC1, ESPL1, ESYT1, EVPL, FAM135A, FAM91A1, FASN, FBL, FCHO2, FKBP4, FLNA, FLNC, FN3KRP, FSCN1, FUS, G6PD, GAPDH, GBF1, GCN1, GEMIN5, GIGYF2, GLMN, GLOD4, GLRX, GOLGA4, GSDME, GSR, H1-0, H2AC11, H2BC18, H3-4, H4C1, HCFC1, HLCS, HNRNPF, HNRNPK, HNRNPL, HNRNPM, HNRNPU, HOOK1, HSP90AA1, HSP90AB1, HSPA1A, HSPA5, HSPA6, HSPA8, HSPB1, HSPD1, HSPH1, HUWE1, IFIT5, IL18, IP6K1, IPO8, JMJD1C, JPT1, JUP, KHSRP, KIF1A, KLC1, KRT18, LANCL2, LASP1, LDHA, LDHB, LGALS1, LIMA1, LIMCH1, LMNA, LPP, LUC7L3, LYPLA2, MACF1, MAGEA4, MAGED2, MAP1B, MAP2, MAP4, MAP4K4, MARF1, MCCC1, MCCC2, MIS18A, MISP, MRE11, MRTFB, MTHFD1, MTHFD1L, MYH14, MYH9, N4BP2, NAA35, NACA, NANP, NAP1L1, NASP, NCOR2, NEDD8, NES, NNMT, NOD2, NONO, NPM1, NSFL1C, NUDC, NUDCD3, NUMB, NUP214, OAT, PABPC1, PAGE2, PALM2AKAP2, PATJ, PC, PCBP1, PCBP2, PCCA, PCCB, PCM1, PCMT1, PCNA, PDAP1, PDCD6IP, PDIA6, PDLIM4, PDLIM5, PEAK1, PFN2, PGAM1, PGRMC2, PIH1D1, PIK3CA, PKM, PLEC, PLEKHA5, PLIN3, PLPBP, POLR2B, PPIA, PPIP5K2, PPP2R2A, PPP4R1, PRDX1, PRDX2, PRDX3, PRDX4, PRDX6, PRKDC, PRPF40A, PRRC2A, PSMD1, PSMD4, PSME2, PSPC1, PXN, RAB11FIP5, RAB1A, RACK1, RAN, RANBP2, RANGAP1, RAPH1, RARS1, RBBP6, RBM39, RBMX, RCC2, RHOT2, RNMT, RP9, RPAP3, RPL10, RPL13, RPL15, RPL17, RPL18, RPL18A, RPL19, RPL21, RPL23, RPL24, RPL27, RPL27A, RPL4, RPL6, RPL8, RPS11, RPS15A, RPS23, RPS3, RPS3A, RPS4X, RPS6, RPS8, RRP12, RSRC2, RTL9, SERBP1, SF1, SFPQ, SH3PXD2B, SHC1, SLC22A11, SLC25A3, SLC25A5, SLC7A5, SLK, SMARCAD1, SNAP23, SNRPN, SNX1, SOX9, SPTBN1, SRP68, SRSF11, ST13, STAT1, STAT3, STIP1, STK38, STK4, SUGT1, SYNPO, SZT2, TAGLN2, TANC2, TCP1, TDP2, TIPRL, TJP1, TLN1, TPR, TRIM25, TRIP12, TRIP6, TTC1, TUBA1B, TUBA1C, TUBA3E, TUBB, TUBB3, TUBB6, TUFM, TXN, TXNDC12, TXNDC5, TXNL1, UBAP2L, UBC, UBE2O, UBR5, UNC45A, UQCRC1, UQCRC2, USP15, USP5, UTRN, VCPIP1, VDAC2, VIM, WAPL, WBP11, WDHD1, WIPI1, WIPI2, WWOX, XRN1, YWHAB, ZGRF1, ZNF185, ZNF280C, ZNF281

Column: mmc5.xlsx-DCAF16-Prey; mmc5.xlsx-DCAF16-PreyGene
Caption: Supplemental Table S5
Genes (304): AAK1, ABCD3, ABR, ACACA, ACACB, ACOT1, AHNAK, AHNAK2, ANKRD17, ANLN, ANXA2, ARFGAP1, ARG1, ARHGAP29, ARID1A, ARPC4, ARPIN, BAG3, BAZ1B, BEX3, CACNA1D, CACYBP, CALD1, CAMSAP2, CCNT1, CCT2, CCT6A, CCT8, CD2AP, CELF1, CFL1, CHAMP1, CHD4, CHORDC1, CIP2A, CKAP5, CNN2, COPG2, COPS5, COPS7A, COPS7B, CORO1B, CPSF3, CRK, CRKL, CROCC, CRYBG2, CSDE1, CSTF2, CTPS1, CTTN, CUL4A, DCAF16, DCP1B, DDB1, DDX3X, DDX4, DDX42, DDX5, DEK, DEUP1, DHX16, DHX29, DLG5, DLGAP5, DNMBP, DPYSL2, DPYSL3, DSG1, DSP, DTX3L, DUS2, DVL2, DVL3, DYNC1H1, EEF1A1, EEF1D, EEF2, EFHD2, EFTUD2, EIF2A, EIF2S1, EIF3J, EIF4B, EIF4G2, EIF4H, EIF5, EIF5A, ELP4, ERBIN, ERC1, ESYT1, EVPL, EZR, FAM50A, FAM91A1, FASN, FLNA, FLNC, GAPDH, GCN1, GEMIN5, GIGYF2, GLMN, GLYR1, GNL2, GORASP2, GSE1, GTF2F2, H1-0, H1-2, H1-4, H2AC11, H2BC15, H3-4, H4C1, HBS1L, HCFC1, HDLBP, HNRNPA1, HNRNPF, HNRNPK, HNRNPU, HSP90AA1, HSP90AB1, HSPA1A, HSPA5, HSPA6, HSPA8, HSPB1, HSPH1, IFIT5, IFT172, IFT74, ITSN2, JPT1, JUP, KEAP1, KIAA1143, KLC1, KPRP, KRT18, LARP1, LASP1, LGALS1, LIMA1, LPP, LSG1, LUC7L3, MAEA, MAGEA4, MAGED2, MAP2K3, MAP4, MAP4K4, MCCC1, METTL13, MFAP1, MRE11, MRTFB, MXRA5, MYH9, MYO6, NACA, NACC1, NAP1L1, NASP, NEDD8, NES, NOB1, NONO, NSFL1C, NUCKS1, NUDC, NUMB, NUMBL, NUP214, PA2G4, PAGE2, PAICS, PALM2AKAP2, PC, PCBP1, PCBP2, PCCA, PCCB, PCNP, PDAP1, PDLIM4, PDLIM5, PEA15, PES1, PFN2, PGAM1, PGRMC2, PHAX, PKM, PLEKHA5, PLIN3, PNN, POLH, POU2F2, PPIA, PPP1R12A, PPP1R13L, PPP1R18, PPP2R5D, PPP3CA, PRDX1, PRDX4, PREX1, PRPF3, PRPF40A, PRRC2A, PSMB3, PSMD2, PSMD4, RAN, RANBP2, RANGAP1, RBM10, RBM27, RBMX, RCC2, RPA1, RPAP3, RPL18, RPL4, RPL6, RPL8, RPS23, RPS3A, RPS8, RTN4, RUVBL1, SAFB, SAP30BP, SART1, SERBP1, SERPINB12, SF3B2, SH3KBP1, SH3PXD2B, SLC25A5, SLC4A7, SLK, SMCR8, SNW1, SNX1, SOAT1, SON, SOX9, SQSTM1, SRFBP1, SRP68, SRSF11, STAT1, STAT3, STIP1, STK38, STMN1, STRAP, SUGT1, TACC3, TAF7, TAGLN2, TCP1, TIPRL, TLN1, TMPO, TOX4, TPM3, TRIM25, TTF2, TUBA1B, TUBA1C, TUBB, TUBB3, TXNL1, U2AF2, UBAP2L, UBC, UBE2M, UFD1, UNC45A, USP14, USP15, USP24, USP9Y, VARS1, VCPIP1, VIM, WASHC2C, WBP11, WDR43, WIPI2, WWOX, XRN1, XRN2, ZBTB33, ZFYVE16, ZMYM1, ZNF185, ZNF280C

Column: mmc5.xlsx-DCAF17-Prey
Caption: Supplemental Table S5
Genes (319): A2M, ACACA, ACACB, ACTA1, ACTN1, ACTN4, AGTPBP1, AHNAK, AHNAK2, ALMS1, ALOX12B, ALYREF, ANXA1, ANXA2, ANXA7, APC, ARF5, ARG1, ARID1B, ARID3A, ATR, AZGP1, BBX, BCCIP, BIRC6, BLMH, C3, C4B, CACNA1D, CACYBP, CALM2, CALML3, CALML5, CAPZA1, CAPZB, CARMIL2, CASP14, CAT, CCDC15, CCT2, CCT3, CCT8, CD2AP, CDC37, CDSN, CENPF, CEP55, CFL1, CIP2A, CKAP5, CLINT1, CMTR1, COBLL1, COL12A1, COPS7A, CORO1B, CP, CPA4, CRK, CRKL, CROCC, CSDE1, CSE1L, CTSD, CTTN, CWF19L2, DCAF17, DCD, DDX47, DEK, DNAAF6, DSC1, DSC3, DSG1, DSG2, DSP, DVL2, DYRK2, ECM1, EEF1A1, EEF1D, EEF2, EFHD2, EFTUD2, EHD1, EIF4A1, EIF4B, EIF4H, EIF5, ENO1, EPC2, EPPK1, EVPL, EZR, FABP5, FASN, FAT1, FGA, FGB, FGG, FKBP4, FLNA, GAK, GAPDH, GDI2, GIGYF2, GLMN, H1-0, H1-4, H2AC11, H3-4, HAL, HARS2, HCFC1, HNRNPA1, HNRNPK, HNRNPM, HP, HPX, HSP90AA1, HSP90AB1, HSPA1A, HSPA4, HSPA5, HSPA8, HSPB1, HSPH1, IDE, IFIT5, IFT172, IGLL5, IP6K1, IPO7, IPO9, IST1, ITPKB, JPT1, JUP, KAT6A, KEAP1, KLK7, KPLCE, KPRP, KRI1, KRT18, L1TD1, LAMP1, LARP1, LASP1, LCT, LDHA, LEMD2, LGALS1, LGALS3, LGALS7, LMNA, LY6G6C, LYPLA2, MACF1, MADD, MAP3K2, MAP4, MCCC1, MDN1, MEX3C, MRE11, MRTFB, MUC16, MVB12A, MVP, MYH14, MYH9, NACA, NAP1L1, NAP1L4, NAPG, NASP, NES, NONO, NPM1, NSFL1C, NUDC, NUDCD3, OBSCN, OR4Q2, PAPSS1, PC, PCBP1, PCBP2, PCCA, PCNP, PDAP1, PDLIM4, PDZRN3, PFN2, PHGDH, PIH1D1, PIKFYVE, PKM, PKP1, PKP3, PLEC, PLG, PLIN3, PNP, POF1B, PPFIA4, PPIA, PPL, PPM1G, PRDX1, PRDX2, PRDX4, PRDX6, PREX1, PSMA6, PSMB1, PSMB5, PSMD4, PTPRM, RAB1A, RACK1, RAN, RANBP2, RANGAP1, RNH1, ROR1, RPAP3, RPL15, RPL24, RPL6, RPS11, RPS23, RTN4, S100A10, S100A11, S100A14, S100A16, SAFB, SAP30BP, SCYL2, SERPINA1, SERPINA12, SERPINB12, SERPINB2, SERPINB3, SERPINB5, SERPINB7, SLC25A5, SLMAP, SMC3, SNRPB, SON, SP140L, SPRR1A, SPRR1B, SPRR2E, SRFBP1, SRSF11, SSH2, SSH3, STAT1, STIP1, STK11, STMN1, STRN4, STT3B, SUGT1, TAGLN2, TANC2, TAOK3, TASOR2, TCP1, TDP2, TF, TGM1, TGM3, TGM5, TICRR, TIPRL, TKT, TMEM214, TOX4, TPI1, TPM3, TPR, TRIM29, TRRAP, TTC4, TUBA1C, TUBA4A, TUBB, TXNL1, TXNL4A, UBAP2L, UBC, UNC45A, UQCRC1, USP9X, UTRN, VASP, VCPIP1, VDAC2, VIM, VMA12, WARS1, WASL, WIPI2, YOD1, YTHDF1, YWHAB, YWHAZ, ZBTB21, ZBTB33, ZFYVE16, ZMYM4, ZNF114, ZNF185, ZNF549
